Paper: PMC7789617
Source: Rummagene, which extracts columns of genes from supplementary tables. Genes are given as human symbols even where the study used another organism, and not in the table's order.

Column: 12986_2020_Article_535.nxml--Gene
Caption: StepOnePlus Real-Time System (Thermo Fisher Scientific, Waltham, MA, USA) using primers shown in Table **2**  Quantitative real-time PCR primer sequencesSOD1SOD2GSH-Px3CATMCP-1IL-6IL-10IL-1βTNF-αβ-actin
Genes (6): IL10 SOD1 CCL2 IL6 SOD2 CAT
